Paper: PMC6467893 (part 3 of 9)
Gene lists read by software from the paper's tables and supplementary files (Rummagene). Names were converted to human gene symbols, whatever the organism studied; row order is not kept.

Column: 41467_2019_9762_MOESM15_ESM.xlsx-Fig1b-Unnamed_49
Caption: Patient clinical data (deidentified) were provided in the Supplementary Data **1**  Source Data
Genes (24): AFM, CYP26A1, DES, EPB41, GAB1, GSTM3, HTR5A, ITGA1, MGAT1, MISP, NEUROG1, POLE2, POTEH, POU1F1, REEP5, RPUSD1, SBNO1, SCAF8, SNAP23, SORT1, TAGLN, TNNI2, XPO4, ZNF77

Column: 41467_2019_9762_MOESM15_ESM.xlsx-Fig1b-Unnamed_50
Caption: Patient clinical data (deidentified) were provided in the Supplementary Data **1**  Source Data
Genes (22): AFP, BCL2L13, C2CD4C, CELF5, DMBT1, DTYMK, EPHA8, GLRB, GSTM4, HERC2, IFRD1, ITGA2, MRPL57, MSX2, PDLIM4, PPP2R3A, PRKD1, TAB2, TECTA, TNNT3, WFIKKN1, ZCCHC8

Column: 41467_2019_9762_MOESM15_ESM.xlsx-Fig1b-Unnamed_51
Caption: Patient clinical data (deidentified) were provided in the Supplementary Data **1**  Source Data
Genes (21): AGA, CCDC78, DIABLO, DNTT, EEF1B2, EPHB2, GRIA2, GSTM5, IMPDH1, KATNAL1, KIF2A, NPM1, P4HA2, PCDH1, PROS1, PSMA6, SASH1, SLC16A1, SNURF, THY1, TLE6

Column: 41467_2019_9762_MOESM15_ESM.xlsx-Fig1b-Unnamed_52
Caption: Patient clinical data (deidentified) were provided in the Supplementary Data **1**  Source Data
Genes (23): ALB, AQR, ATG12, CBARP, DOCK1, EPHA4, EXTL1, GUCY1A1, HMGCS2, INSIG1, MAPK9, PCDHGC3, PHLDA2, PITPNM2, PRR35, PSMB5, RHO, STXBP3, SYNE1, TNPO1, TPTE2, UPK2, ZNF556

Column: 41467_2019_9762_MOESM15_ESM.xlsx-Fig1b-Unnamed_53
Caption: Patient clinical data (deidentified) were provided in the Supplementary Data **1**  Source Data
Genes (23): ABHD17A, AMBN, AMER2, ARHGAP11A, CIMAP1D, DDX55, DUSP5, ERBB4, EYA3, FBXL16, GUCY1B1, HSD3B1, IRF5, LNPEP, MTHFD1L, NREP, PFDN1, PROP1, PSMC6, RPL24, SYCP1, ZNF195, ZNF202

Column: 41467_2019_9762_MOESM15_ESM.xlsx-Fig1b-Unnamed_54
Caption: Patient clinical data (deidentified) were provided in the Supplementary Data **1**  Source Data
Genes (21): ACSL3, ANK2, BARX2, C12orf43, CD180, CXCL14, ECHS1, FABP3, GYPA, HSD3B2, IPCEF1, KCND2, KLF16, PGGT1B, PSME1, RARS1, RASSF7, RPN1, SLC12A6, TAF13, USP12

Column: 41467_2019_9762_MOESM15_ESM.xlsx-Fig1b-Unnamed_55
Caption: Patient clinical data (deidentified) were provided in the Supplementary Data **1**  Source Data
Genes (23): DOT1L, EMX2, FGR, FN1, GYPB, IFITM1, IGSF3, KCNH2, MACROH2A1, MAN2A1, MTIF3, PITX1, PSME2, RASGRP1, RYK, SGCD, SLC25A4, TBX15, TIAM2, TRMT2A, VPS33A, WDR90, ZPR1

Column: 41467_2019_9762_MOESM15_ESM.xlsx-Fig1b-Unnamed_56
Caption: Patient clinical data (deidentified) were provided in the Supplementary Data **1**  Source Data
Genes (19): BRSK2, FGF8, GBX2, GPR176, GSX1, GYPE, KCNA2, KEL, LMNB2, MAP1B, MTOR, NHLRC4, POU4F3, PTGDR, RSRC2, SLC15A2, SLC34A1, TSHB, USP2

Column: 41467_2019_9762_MOESM15_ESM.xlsx-Fig1b-Unnamed_57
Caption: Patient clinical data (deidentified) were provided in the Supplementary Data **1**  Source Data
Genes (21): ANXA3, B3GNT4, EEF1AKMT1, FBXO5, FGFR2, FUCA1, GPC1, H2AZ1, JMJD8, KCNA3, LEP, MEF2C, PCSK7, PPIC, PTGER2, SLCO2A1, SLIT3, SNCAIP, TMEM121B, TSPAN32, WNT2B

Column: 41467_2019_9762_MOESM15_ESM.xlsx-Fig1b-Unnamed_58
Caption: Patient clinical data (deidentified) were provided in the Supplementary Data **1**  Source Data
Genes (22): ANXA5, CMKLR2, CSDE1, DDX46, GFRA1, HADH, HDHD5, IFI6, KCNA10, MAP3K1, MEST, MIDN, OGFOD2, OIP5, PPP2CA, PYGL, RGS17, SKA3, SNCB, TF, TSSC4, UBE4A

Column: 41467_2019_9762_MOESM15_ESM.xlsx-Fig1b-Unnamed_59
Caption: Patient clinical data (deidentified) were provided in the Supplementary Data **1**  Source Data
Genes (23): APBB2, BAHD1, C1QTNF8, CECR2, CFI, DLL1, EI24, GABRD, GLUD1, GPR35, IFITM3, KCNC4, MET, MICU2, MOCS2, PPP2R2B, RABGGTA, RAD50, REEP6, STK10, TRH, TTF2, VPS37B

Column: 41467_2019_9762_MOESM15_ESM.xlsx-Fig1b-Unnamed_60
Caption: Patient clinical data (deidentified) were provided in the Supplementary Data **1**  Source Data
Genes (21): AREG, DEAF1, FAN1, FEZ1, GALE, GOT1, HDLBP, IL2, IZUMO4, KCND3, MKLN1, MRPL18, MSH3, PURA, RNASE1, SEC24A, SLC16A4, SPATA13, TCTN2, UPK1B, ZNF354A

Column: 41467_2019_9762_MOESM15_ESM.xlsx-Fig1b-Unnamed_61
Caption: Patient clinical data (deidentified) were provided in the Supplementary Data **1**  Source Data
Genes (22): AGFG1, ARHGAP32, CD101, CLDN20, GNB1, IFITM2, IL15, KIF3A, LNX2, MAPKBP1, MOV10, NAIP, NDUFA5, PRLHR, RHOH, RNASE2, RNF34, SCAMP4, SKP1, TTC1, UMPS, YPEL1

Column: 41467_2019_9762_MOESM15_ESM.xlsx-Fig1b-Unnamed_62
Caption: Patient clinical data (deidentified) were provided in the Supplementary Data **1**  Source Data
Genes (21): ADAT3, ART3, C2CD2L, CNBP, COQ5, DNAJB2, FSTL4, GOLGA8A, GPR26, LRIG2, MAD2L1, NDUFB2, NDUFS4, NGF, NOX3, RNASE3, SFN, SLC12A2, STC2, ZDHHC20, ZDHHC8

Column: 41467_2019_9762_MOESM15_ESM.xlsx-Fig1b-Unnamed_63
Caption: Patient clinical data (deidentified) were provided in the Supplementary Data **1**  Source Data
Genes (21): ADAM19, ATOH1, CCDC62, GPR3, GRK5, HTR2B, MED15, MPZL2, NHLH2, NOS3, OCLN, PAN3, PKP3, RNASE4, RTF1, SLC22A4, SMAD1, TFB1M, TSPAN2, ZNF554, ZNF80

Column: 41467_2019_9762_MOESM15_ESM.xlsx-Fig1b-Unnamed_64
Caption: Patient clinical data (deidentified) were provided in the Supplementary Data **1**  Source Data
Genes (21): ACSL6, ATP5ME, BCAS2, CNOT4, CYFIP1, FGF18, GRID1, HYOU1, IDH1, KDM2B, MANBA, NOTCH2, PAM, RNASE6, SIRT3, SLC22A5, SNX9, TUBA8, ZBTB48, ZNF148, ZNF57

Column: 41467_2019_9762_MOESM15_ESM.xlsx-Fig1b-Unnamed_65
Caption: Patient clinical data (deidentified) were provided in the Supplementary Data **1**  Source Data
Genes (22): ADA2, ATP5MG, HABP2, HMGN2, JADE2, JSRP1, MGA, MGST2, MPC1, NKX3-2, NRAS, NRF1, OR52A1, PCSK1, RAB7A, RPL36AL, SLC46A3, SNX2, SP110, SQSTM1, UNC119B, WARS2

Column: 41467_2019_9762_MOESM15_ESM.xlsx-Fig1b-Unnamed_66
Caption: Patient clinical data (deidentified) were provided in the Supplementary Data **1**  Source Data
Genes (21): ADAMTS8, ATP6V0E1, BMP3, CEPT1, DGCR8, HELLS, HMGCL, IGFBP2, MOB3A, NR3C2, ORAI1, OVGP1, PAX4, PDE4D, PGAP2, RPS29, SOX14, SPINK1, TNFAIP8, UNC93A, VPS39

Column: 41467_2019_9762_MOESM15_ESM.xlsx-Fig1b-Unnamed_67
Caption: Patient clinical data (deidentified) were provided in the Supplementary Data **1**  Source Data
Genes (21): BFSP2, BMPR1B, C11orf21, C1QTNF9, ENTREP2, GNB1L, HHEX, HSPG2, IGFBP5, MTRF1L, MTRFR, MTTP, PDZK1, PIK3R1, PIP, PLK5, PTTG1, SALL2, SPOCK1, TREH, VAV3

Column: 41467_2019_9762_MOESM15_ESM.xlsx-Fig1b-Unnamed_68
Caption: Patient clinical data (deidentified) were provided in the Supplementary Data **1**  Source Data
Genes (19): BICDL1, BST1, CEP164, CGGBP1, HMX2, HTR1D, IHH, LAMTOR5, NDUFC1, NPAP1, PDLIM7, PEX26, PODXL, PRKAB2, RMND1, SOS2, TAF7, TRPM5, UQCRQ

Column: 41467_2019_9762_MOESM15_ESM.xlsx-Fig1b-Unnamed_69
Caption: Patient clinical data (deidentified) were provided in the Supplementary Data **1**  Source Data
Genes (20): AFF4, AP4B1, BTC, C19orf25, CXCR1, HTR6, IGSF9B, MED7, MICAL3, NFKB1, PHF10, PPP1R3A, PSMA5, RAD17, RUVBL1, SPPL3, SRP54, TCF7, TLX1, TMEM87A

Column: 41467_2019_9762_MOESM15_ESM.xlsx-Fig1b-Unnamed_70
Caption: Patient clinical data (deidentified) were provided in the Supplementary Data **1**  Source Data
Genes (22): ADAMTS2, ATP8B3, B4GALT4, BET1L, CAMK2D, CXCR2, ERMARD, HPS1, ID3, MRPL40, NPY2R, PHLDB1, PHTF1, PRSS1, PTGFRN, RASA1, RASL11A, RPAP1, SLC27A6, SSTR1, TGFBI, TMEM120B

Column: 41467_2019_9762_MOESM15_ESM.xlsx-Fig1b-Unnamed_71
Caption: Patient clinical data (deidentified) were provided in the Supplementary Data **1**  Source Data
Genes (20): AGPAT4, AHCYL1, C1QTNF9B, CASP3, CEND1, CFAP251, CLINT1, DIRAS1, HTR7, NCAPD3, PDHA2, RAP1A, RASGRF2, RTN4R, SNX24, SNX4, STYX, TAS2R38, TNFRSF9, UBE2B

Column: 41467_2019_9762_MOESM15_ESM.xlsx-Fig1b-Unnamed_72
Caption: Patient clinical data (deidentified) were provided in the Supplementary Data **1**  Source Data
Genes (22): ARHGEF12, CASP6, CDHR5, GATB, GREM1, IDE, INHA, MAML1, NR1I2, PTN, RILPL2, RPS23, RTL10, SHISA2, SORT1, STMN1, TEP1, TMED7, TULP4, UBE2D2, WDR3, ZNF555

Column: 41467_2019_9762_MOESM15_ESM.xlsx-Fig1b-Unnamed_73
Caption: Patient clinical data (deidentified) were provided in the Supplementary Data **1**  Source Data
Genes (20): CBARP, CCKAR, DNAH10, GFPT2, IFIT2, INPP5D, ISOC1, MAN1A2, MATN1, MBD4, PITX2, PLEKHG1, PTPRN2, RPUSD2, SIK3, SMN1, TGM1, THAP7, TOLLIP, VDAC1

Column: 41467_2019_9762_MOESM15_ESM.xlsx-Fig1b-Unnamed_74
Caption: Patient clinical data (deidentified) were provided in the Supplementary Data **1**  Source Data
Genes (19): ADAM30, ARID1B, CCNA2, EHD4, H1-10, IFIT1, IRS1, LRRC43, MFAP2, NKX2-1, OR11H1, PLRG1, PTPRZ1, RACK1, SAR1B, SLC16A1, TRIM68, VSIG2, WNT8A

Column: 41467_2019_9762_MOESM15_ESM.xlsx-Fig1b-Unnamed_75
Caption: Patient clinical data (deidentified) were provided in the Supplementary Data **1**  Source Data
Genes (21): BACE1, CCNG2, CDKL3, DDX20, EXOSC9, IFIT3, KALRN, KCNJ13, MORN3, MTHFR, NDUFAF1, NME5, PABPN1, PIDD1, RARRES2, SLC25A18, SLU7, SMIM24, STXBP3, TAF9, TMEM181

Column: 41467_2019_9762_MOESM15_ESM.xlsx-Fig1b-Unnamed_76
Caption: Patient clinical data (deidentified) were provided in the Supplementary Data **1**  Source Data
Genes (18): ADAMTSL5, GATC, INPP5A, MAP2, NBL1, NTNG1, NUSAP1, PDLIM4, POU4F2, PRR16, RGS14, RHEB, SCARB2, STXBP5L, SYCP1, TBCA, TRIM29, ZBTB2

Column: 41467_2019_9762_MOESM15_ESM.xlsx-Fig1b-Unnamed_77
Caption: Patient clinical data (deidentified) were provided in the Supplementary Data **1**  Source Data
Genes (21): CADM1, CD38, CDKL1, COMMD10, CPLX2, EIF4EBP3, EMC4, GUCA1C, KIF11, KLHL22, MMP26, MYL1, NPPA, NR2F1, PPID, SHH, SMOC2, TAF13, TMPRSS9, URAD, WDR47

Column: 41467_2019_9762_MOESM15_ESM.xlsx-Fig1b-Unnamed_78
Caption: Patient clinical data (deidentified) were provided in the Supplementary Data **1**  Source Data
Genes (21): ABLIM1, AP1G2, BTNL3, CHRNA10, CLCC1, DGCR6L, HCAR2, IQCB1, LRBA, NDUFS7, NPPB, NUCLEOLIN, PCDHGB4, POU2F3, PPP3CA, RAPGEF6, SLC4A2, SPTBN5, TBX15, THBS4, ULBP3

Column: 41467_2019_9762_MOESM15_ESM.xlsx-Fig1b-Unnamed_79
Caption: Patient clinical data (deidentified) were provided in the Supplementary Data **1**  Source Data
Genes (20): CDC23, CDS1, DCPH1, DZIP3, HINFP, KLF13, LIPA, LMAN2, NDUFA10, OPRD1, PEAK3, PHAX, PNPLA2, PTPN22, RAP1GDS1, RIMBP3, SLC13A1, SLC7A7, TSHB, XRCC4

Column: 41467_2019_9762_MOESM15_ESM.xlsx-Fig1b-Unnamed_80
Caption: Patient clinical data (deidentified) were provided in the Supplementary Data **1**  Source Data
Genes (19): ABCE1, CLGN, HDAC3, MAGEL2, MGMT, NDUFS1, NEMF, ONECUT3, PAFAH2, PHGDH, PHRF1, RILPL1, SCARF2, SMARCD3, SOX30, ST8SIA4, TOMM70, VCAM1, ZDHHC14

Column: 41467_2019_9762_MOESM15_ESM.xlsx-Fig1b-Unnamed_81
Caption: Patient clinical data (deidentified) were provided in the Supplementary Data **1**  Source Data
Genes (18): ADGB, CENPC, CHIA, COX17, CPNE6, DLL4, IL31, MEX3D, MGAT4B, MKI67, OR8B8, P4HA2, PAX7, RPL34, SIGIRR, SMO, WNT2B, ZCCHC10

Column: 41467_2019_9762_MOESM15_ESM.xlsx-Fig1b-Unnamed_82
Caption: Patient clinical data (deidentified) were provided in the Supplementary Data **1**  Source Data
Genes (21): AKAP6, ATG12, B4GALT7, CD96, CENPE, CSDE1, ENC1, FRMD1, GAB4, GPSM2, INO80, KMT5A, LINGO3, MXI1, NEU2, OR8G1, PEX10, RIC8A, RPS3A, SPAM1, TRIM36

Column: 41467_2019_9762_MOESM15_ESM.xlsx-Fig1b-Unnamed_83
Caption: Patient clinical data (deidentified) were provided in the Supplementary Data **1**  Source Data
Genes (17): AKR1D1, AP3B1, C22orf39, CLCN3, EPS8L2, FEM1C, MYOT, NDUFB8, NPPC, OR8B2, PEX14, PPP1R14D, PRORP, RNF44, SFRP2, SLC25A24, STAG1

Column: 41467_2019_9762_MOESM15_ESM.xlsx-Fig1b-Unnamed_84
Caption: Patient clinical data (deidentified) were provided in the Supplementary Data **1**  Source Data
Genes (18): ACAD8, C5orf15, CHID1, CNGA1, H2AC20, HAO2, MTMR10, NFKB2, NRG2, PAX3, PGD, PLPP1, SSBP1, TACR3, TANGO2, TBC1D9B, TFG, TOX4

Column: 41467_2019_9762_MOESM15_ESM.xlsx-Fig1b-Unnamed_85
Caption: Patient clinical data (deidentified) were provided in the Supplementary Data **1**  Source Data
Genes (19): ATP10B, B3GAT1, CCDC170, CCT8L2, CDC42SE2, CPE, CXCL14, H2BC21, NRAP, OR51G1, PDCD1, PDE8B, PIK3CD, REC8, ST3GAL6, TBXAS1, TDO2, TRIM33, ZNF770

Column: 41467_2019_9762_MOESM15_ESM.xlsx-Fig1b-Unnamed_86
Caption: Patient clinical data (deidentified) were provided in the Supplementary Data **1**  Source Data
Genes (18): CRMP1, DCPS, HAUS2, HSPB3, MACROH2A1, MYCT1, N4BP3, OAT, PARP2, PDE6D, PLA2G2A, POLQ, RSBN1, SLC25A22, TLR2, TRPC7, UBE2H, XKR3

Column: 41467_2019_9762_MOESM15_ESM.xlsx-Fig1b-Unnamed_87
Caption: Patient clinical data (deidentified) were provided in the Supplementary Data **1**  Source Data
Genes (16): ALDH1L1, CNIH1, CSN1S1, FAF2, GDAP2, PAX2, PGGHG, PLA2G5, RMDN3, SERPINE2, TRPC3, TTF2, ULBP2, VIPR2, ZBTB44, ZNF608

Column: 41467_2019_9762_MOESM15_ESM.xlsx-Fig1b-Unnamed_88
Caption: Patient clinical data (deidentified) were provided in the Supplementary Data **1**  Source Data
Genes (18): CSN2, DHRS2, DNAJC17, HOMER1, ITGA10, OR51G2, PDE6C, PDIA5, PLOD1, PPP1R7, RNF14, SEMA6A, TENT5C, THYN1, UBE2D3, ULBP1, WNT2, WWC1

Column: 41467_2019_9762_MOESM15_ESM.xlsx-Fig1b-Unnamed_89
Caption: Patient clinical data (deidentified) were provided in the Supplementary Data **1**  Source Data
Genes (18): AIFM3, CDC14A, CSN3, DDX25, EFS, EPB41L4A, EXOSC10, FBXW11, NOP10, OR51E2, PGAM1, PSMD1, SCAMP1, SNCAIP, ST7L, TOPBP1, UCP1, XRCC2

Column: 41467_2019_9762_MOESM15_ESM.xlsx-Fig1b-Unnamed_90
Caption: Patient clinical data (deidentified) were provided in the Supplementary Data **1**  Source Data
Genes (18): CARTPT, CTBP1, HHLA2, IRF9, NSMCE3, NTM, PCDHGA8, PITX3, PPP1R14C, PPP1R8, PRPF38B, PTDSS2, PTH2R, RTCA, UGT8, YTHDC2, ZNF346, ZYX

Column: 41467_2019_9762_MOESM15_ESM.xlsx-Fig1b-Unnamed_91
Caption: Patient clinical data (deidentified) were provided in the Supplementary Data **1**  Source Data
Genes (19): CDON, CTSO, EMC7, FSTL1, GRAMD2B, MOB2, PCDHA9, PEX11B, PNLIP, PRKCZ, PRMT5, PRMT6, PTMA, RSPH3, SKIC3, SMARCA5, ST7, TSPAN17, YDJC

Column: 41467_2019_9762_MOESM15_ESM.xlsx-Fig1b-Unnamed_92
Caption: Patient clinical data (deidentified) were provided in the Supplementary Data **1**  Source Data
Genes (19): ARHGEF5, CCDC116, DGKQ, HAVCR1, MATR3, MRPL3, PAK6, PNLIPRP1, PRSS12, PTAFR, PTPRN, SEC23A, SIDT2, SLC16A4, SLC22A15, SYT8, TTLL2, TXNDC15, ZFYVE16

Column: 41467_2019_9762_MOESM15_ESM.xlsx-Fig1b-Unnamed_93
Caption: Patient clinical data (deidentified) were provided in the Supplementary Data **1**  Source Data
Genes (17): CD101, CIMAP1A, CYFIP2, DCK, DELE1, FAM120B, FILIP1L, KNL1, LAMTOR3, LRIF1, PJA2, PNLIPRP2, RAP1GAP, TM9SF1, TRAPPC4, TSSK1B, ZNF212

Column: 41467_2019_9762_MOESM15_ESM.xlsx-Fig1b-Unnamed_94
Caption: Patient clinical data (deidentified) were provided in the Supplementary Data **1**  Source Data
Genes (18): AVEN, CGRRF1, CTTNBP2NL, DCTD, EDIL3, FNDC1, JAKMIP2, MGLL, OSBPL5, PCBD2, PDE5A, PPP1R3C, PRELID1, RHCE, RPE, SEC22B, SPA17, ZNF282

Column: 41467_2019_9762_MOESM15_ESM.xlsx-Fig1b-Unnamed_95
Caption: Patient clinical data (deidentified) were provided in the Supplementary Data **1**  Source Data
Genes (18): ATP10A, CERT1, CHD1L, COPG1, CUL1, DDX46, DHX15, EDDM3A, FXYD6, HTRA1, INKA2, INPP4B, LRP11, LRRC56, MAT2B, MEGF10, RHD, RPL37A

Column: 41467_2019_9762_MOESM15_ESM.xlsx-Fig1b-Unnamed_96
Caption: Patient clinical data (deidentified) were provided in the Supplementary Data **1**  Source Data
Genes (17): DHRS4, DMP1, GJD2, LHFPL2, LYRM7, MRGPRE, MYH15, PDE4DIP, PSD, RPA2, SAG, SERAC1, SIAE, SLC23A1, TLX3, TMEM167B, TRIM24

Column: 41467_2019_9762_MOESM15_ESM.xlsx-Fig1b-Unnamed_97
Caption: Patient clinical data (deidentified) were provided in the Supplementary Data **1**  Source Data
Genes (18): ART5, CCL20, CWC27, DRD5, FERMT2, GNPDA1, KCNIP1, LRIG2, MGAM, OLFML3, PAPSS1, PPIL4, PTEN, ROBO4, RPL11, TMCC1, VPS18, XTBD1

Column: 41467_2019_9762_MOESM15_ESM.xlsx-Fig1b-Unnamed_98
Caption: Patient clinical data (deidentified) were provided in the Supplementary Data **1**  Source Data
Genes (17): AMIGO1, CCNO, DSPP, LRAT, NXPE4, OR52E2, PLPPR4, PLXND1, PRDM6, PTPRE, RIPK3, RPL22, SLC4A3, SRA1, WASL, ZNF106, ZNF354C

Column: 41467_2019_9762_MOESM15_ESM.xlsx-Fig1b-Unnamed_99
Caption: Patient clinical data (deidentified) were provided in the Supplementary Data **1**  Source Data
Genes (18): AIMP1, ALDH18A1, AP4S1, CHAC1, DGKI, DNAJC13, EDNRA, ELAPOR1, FOXRED1, FTMT, NSA2, OR52J3, RAD50, RPL26L1, RPS6KA1, SLC11A1, SV2A, SYTL3

Column: 41467_2019_9762_MOESM15_ESM.xlsx-Fig1b-Unnamed_100
Caption: Patient clinical data (deidentified) were provided in the Supplementary Data **1**  Source Data
Genes (17): ATP6V1F, BAZ1A, DDI2, EGF, FNIP1, FST, KATNBL1, KIF20A, MRNIP, NDST3, OR51L1, RBM15, RBM8A, RBP4, SCN3B, SFT2D1, SP100

Column: 41467_2019_9762_MOESM15_ESM.xlsx-Fig1b-Unnamed_101
Caption: Patient clinical data (deidentified) were provided in the Supplementary Data **1**  Source Data
Genes (17): ANAPC13, APBB3, ASIC3, DCLRE1B, DDX41, EIF4E, GINM1, MAP4K5, OR51A7, POLR3G, RAPGEF2, RGS10, SCNN1D, SPP2, TMEM62, TSPAN2, VPS11

Column: 41467_2019_9762_MOESM15_ESM.xlsx-Fig1b-Unnamed_102
Caption: Patient clinical data (deidentified) were provided in the Supplementary Data **1**  Source Data
Genes (17): BCAS2, CRTAM, ELF2, NIPA2, NOP16, OR51S1, PDIA4, PLK2, RMP64, SCD, SDHB, SEC24A, SEC24D, SUPT16H, TAGAP, TNP1, WDR77

Column: 41467_2019_9762_MOESM15_ESM.xlsx-Fig1b-Unnamed_103
Caption: Patient clinical data (deidentified) were provided in the Supplementary Data **1**  Source Data
Genes (18): ABI3BP, BRD8, CDIN1, ENPEP, EPS8L3, IQGAP2, LEAP2, NID2, NSG2, OR51F2, SFRP5, SRSF4, STXBP5, TMPRSS4, TNS1, TSPAN5, UBE3C, WARS2

Column: 41467_2019_9762_MOESM15_ESM.xlsx-Fig1b-Unnamed_104
Caption: Patient clinical data (deidentified) were provided in the Supplementary Data **1**  Source Data
Genes (18): ACIN1, CEPT1, EPHA5, FAM131B, FBXW4, IFT46, MRPS30, NECTIN3, OR52R1, PACRG, PRRC1, SKI, SPRY1, TCERG1, TUBA4A, UIMC1, VTCN1, ZFYVE19

Column: 41467_2019_9762_MOESM15_ESM.xlsx-Fig1b-Unnamed_105
Caption: Patient clinical data (deidentified) were provided in the Supplementary Data **1**  Source Data
Genes (18): ANAPC10, CHMP2B, DENND2D, DISP2, DOCK4, EREG, ESM1, HNRNPA0, OR52M1, PIAS3, PRDM10, RAB24, RAET1E, SAMD4A, SLC18A2, SLC2A5, VIL1, ZNF474

Column: 41467_2019_9762_MOESM15_ESM.xlsx-Fig1b-Unnamed_106
Caption: Patient clinical data (deidentified) were provided in the Supplementary Data **1**  Source Data
Genes (18): ADAMTS6, CHRFAM7A, CNKSR3, DSCAML1, ETFDH, NEURL1B, OR52K2, PGRMC2, SIKE1, SLC9A1, SLIT1, SPINK5, STARD4, TCAF1, TOGARAM1, VAV3, WNT6, ZBTB20

Column: 41467_2019_9762_MOESM15_ESM.xlsx-Fig1b-Unnamed_107
Caption: Patient clinical data (deidentified) were provided in the Supplementary Data **1**  Source Data
Genes (17): DNAJB6, EVC, FAM193B, GRAMD1B, KIF3A, LAMTOR5, OR52B4, OR5K1, RAET1L, RHOBTB3, SCFD1, SEC24B, SNCG, SOWAHA, SRM, TRIM45, XRCC5

Column: 41467_2019_9762_MOESM15_ESM.xlsx-Fig1b-Unnamed_108
Caption: Patient clinical data (deidentified) were provided in the Supplementary Data **1**  Source Data
Genes (17): ABCF2, ARHGAP11B, ARHGAP26, ELL2, F11, KHNYN, MAB21L2, OR5H1, PKNOX2, PNLDC1, POLR3C, SHROOM1, TAF12, TAF5, TMED9, VANGL1, ZNF142

Column: 41467_2019_9762_MOESM15_ESM.xlsx-Fig1b-Unnamed_109
Caption: Patient clinical data (deidentified) were provided in the Supplementary Data **1**  Source Data
Genes (17): AASS, C5orf24, CDHR2, DPH6, FABP2, FAM162A, FSTL4, FZD5, GPR61, OR52I2, RRH, SLC7A8, SV2C, TCEA3, TCF7L2, TP53AIP1, TXNIP

Column: 41467_2019_9762_MOESM15_ESM.xlsx-Fig1b-Unnamed_110
Caption: Patient clinical data (deidentified) were provided in the Supplementary Data **1**  Source Data
Genes (17): ABCG4, ACSL1, AP4B1, CCDC32, DACT2, DCANP1, ELOA, FAM3C, KLHDC2, MRPS27, OR51E1, PLK4, REG4, SCG2, SEC22A, SPDL1, TECTB

Column: 41467_2019_9762_MOESM15_ESM.xlsx-Fig1b-Unnamed_111
Caption: Patient clinical data (deidentified) were provided in the Supplementary Data **1**  Source Data
Genes (17): ACSL6, C6orf118, CEP120, CUL3, FASTK, FAT1, HECTD1, KNSTRN, NPHP3, PHTF1, PPIP5K2, PRDM5, PROK1, ROBO3, THG1L, TIAL1, TNFRSF1B

Column: 41467_2019_9762_MOESM15_ESM.xlsx-Fig1b-Unnamed_112
Caption: Patient clinical data (deidentified) were provided in the Supplementary Data **1**  Source Data
Genes (17): AHCYL1, ATP2C1, BMF, DGKD, FGA, HEATR5A, JADE2, LSM6, NHP2, PPWD1, PSRC1, RNF26, SCGB1C1, SLC25A48, TLL2, TP73, ZNF277

Column: 41467_2019_9762_MOESM15_ESM.xlsx-Fig1b-Unnamed_113
Caption: Patient clinical data (deidentified) were provided in the Supplementary Data **1**  Source Data
Genes (17): ABCB8, CHST14, FGB, HARS2, NGDN, NLRP6, NUDT6, OTP, RNF130, SIRAL1, SRFBP1, STK16, TNFRSF4, UROS, WDR27, WDR3, ZBTB11

Column: 41467_2019_9762_MOESM15_ESM.xlsx-Fig1b-Unnamed_114
Caption: Patient clinical data (deidentified) were provided in the Supplementary Data **1**  Source Data
Genes (17): CCDC112, FGF2, HSPA4L, KIAA1191, KLF7, LMNTD2, LRP10, MAN1A2, MORC1, MTREX, NLRX1, STRIP1, TFEC, TNFAIP8, TUBGCP5, WNT8B, ZBTB17

Column: 41467_2019_9762_MOESM15_ESM.xlsx-Fig1b-Unnamed_115
Caption: Patient clinical data (deidentified) were provided in the Supplementary Data **1**  Source Data
Genes (18): ACAD9, ADAM23, ADAM30, DCP2, ERGIC1, FGF5, MSANTD2, NIPA1, NKX2-8, OR51F1, PAXIP1, PCDHGA12, PRR18, SLC30A2, SSBP2, TBC1D9, XPNPEP1, ZNF697

Column: 41467_2019_9762_MOESM15_ESM.xlsx-Fig1b-Unnamed_116
Caption: Patient clinical data (deidentified) were provided in the Supplementary Data **1**  Source Data
Genes (18): ADAMTS19, ASTE1, BHMT2, CD160, CLK4, CLMP, FGFR3, HENMT1, KLHDC10, LRRTM2, LUZP1, METAP1, OR51V1, PER2, PLA2G4E, SHOC2, TINF2, ZC3H12D

Column: 41467_2019_9762_MOESM15_ESM.xlsx-Fig1b-Unnamed_117
Caption: Patient clinical data (deidentified) were provided in the Supplementary Data **1**  Source Data
Genes (14): ADAM12, CDK5R2, DDX20, FGG, KLF15, LVRN, MAB21L3, NHERF4, NUP43, OR10G3, PCDHB5, PRDM2, TENM2, TMEM131L

Column: 41467_2019_9762_MOESM15_ESM.xlsx-Fig1b-Unnamed_118
Caption: Patient clinical data (deidentified) were provided in the Supplementary Data **1**  Source Data
Genes (16): ATXN7L2, CNOT6, CNOT9, CRACR2B, DTWD2, FAM169A, FRG1, GTPBP8, JHY, LAPTM5, NTNG1, NUP205, OR10G2, RAET1G, TRIM2, UTF1

Column: 41467_2019_9762_MOESM15_ESM.xlsx-Fig1b-Unnamed_119
Caption: Patient clinical data (deidentified) were provided in the Supplementary Data **1**  Source Data
Genes (17): AHCYL2, ARID1A, CCDC15, CFAP276, CHSY3, GAB1, KLHL3, LIPF, LRRFIP1, OR4E2, SLC7A11, SUMO4, TAGLN3, TMCO5A, TMEM80, WDR47, ZBED8

Column: 41467_2019_9762_MOESM15_ESM.xlsx-Fig1b-Unnamed_120
Caption: Patient clinical data (deidentified) were provided in the Supplementary Data **1**  Source Data
Genes (14): C6orf120, CLCC1, DIMT1, DMAC2L, EIF3A, FAM170A, GABRA2, GPR55, NOCT, NSD1, PUS3, SEC61A1, TNPO3, TTBK2

Column: 41467_2019_9762_MOESM15_ESM.xlsx-Fig1b-Unnamed_121
Caption: Patient clinical data (deidentified) were provided in the Supplementary Data **1**  Source Data
Genes (16): ANO9, CDAN1, CIDEB, DMGDH, DRAM2, GABRA4, GBF1, GMCL2, HYAL4, MFRP, NR0B2, PIK3R4, PPA2, SAMD5, SLC35A3, TRIP12

Column: 41467_2019_9762_MOESM15_ESM.xlsx-Fig1b-Unnamed_122
Caption: Patient clinical data (deidentified) were provided in the Supplementary Data **1**  Source Data
Genes (15): CHMP4A, CIMAP3, DAPP1, ECEL1, GABRB1, IPO11, IYD, JAM3, LDB1, MMP23B, NBPF14, PKD2L2, PODXL2, RMND5B, TSPAN12

Column: 41467_2019_9762_MOESM15_ESM.xlsx-Fig1b-Unnamed_123
Caption: Patient clinical data (deidentified) were provided in the Supplementary Data **1**  Source Data
Genes (17): B4GALNT4, BTRC, C1orf162, CATSPER3, CLEC5A, DKK2, EIF4E2, GABRG1, GCNT4, MMP23B, OTUD7A, PTPN22, RANBP17, STXBP6, TMPRSS13, TRAT1, UQCRQ

Column: 41467_2019_9762_MOESM15_ESM.xlsx-Fig1b-Unnamed_124
Caption: Patient clinical data (deidentified) were provided in the Supplementary Data **1**  Source Data
Genes (17): AFF4, CCNJL, CH25H, GAK, GATD1, IMPG2, INTU, KCNAB2, KIRREL3, MKRN1, PHGDH, POLK, SPRED1, STRN3, SYT6, TICAM2, TTLL4

Column: 41467_2019_9762_MOESM15_ESM.xlsx-Fig1b-Unnamed_125
Caption: Patient clinical data (deidentified) were provided in the Supplementary Data **1**  Source Data
Genes (18): ARFIP1, BUD13, CHIA, CLDN18, ERAP1, FCN3, GC, GTF2H5, HDAC4, MRGPRG, NBPF4, PANK3, PGBD4, PKD2L1, POT1, SLC27A6, SLC39A2, SPMIP10

Column: 41467_2019_9762_MOESM15_ESM.xlsx-Fig1b-Unnamed_126
Caption: Patient clinical data (deidentified) were provided in the Supplementary Data **1**  Source Data
Genes (15): AKR7A2, BTAF1, BTNL8, CNTNAP2, ERO1A, EXD1, FARP2, GK2, KRTAP5-1, NOAZFP, PELO, RNF115, SNX24, TIMMDC1, TMEM25

Column: 41467_2019_9762_MOESM15_ESM.xlsx-Fig1b-Unnamed_127
Caption: Patient clinical data (deidentified) were provided in the Supplementary Data **1**  Source Data
Genes (16): ALDH4A1, C5orf63, DENND2C, DHX29, DOK3, EMC9, FARSB, FSIP1, GK3, GPSM2, KRTAP5-3, LEF1, PAPSS2, PCDHB1, PLA1A, RPUSD4

Column: 41467_2019_9762_MOESM15_ESM.xlsx-Fig1b-Unnamed_128
Caption: Patient clinical data (deidentified) were provided in the Supplementary Data **1**  Source Data
Genes (16): ABCB6, AMOTL2, ATL1, DDX4, EIF4G3, FNDC7, FYRD1, GASK1B, GLRB, INA, KRTAP5-4, RHOV, SLC25A24, TES, TMED7, ZFP2

Column: 41467_2019_9762_MOESM15_ESM.xlsx-Fig1b-Unnamed_129
Caption: Patient clinical data (deidentified) were provided in the Supplementary Data **1**  Source Data
Genes (16): ARPC2, BOLA1, GIMAP2, GNRHR, IFITM5, ISOC1, LARP7, NIN, PDLIM1, RUFY1, SGTB, TIFAB, TNFRSF25, UBASH3B, UBL4B, UBR1

Column: 41467_2019_9762_MOESM15_ESM.xlsx-Fig1b-Unnamed_130
Caption: Patient clinical data (deidentified) were provided in the Supplementary Data **1**  Source Data
Genes (15): ARL15, ARL4C, CPEB4, EMCN, GLB1L2, GPM6A, HAO2, LPCAT4, OR2F1, RAB6B, SAR1B, SMC3, SPAG17, TNFRSF14, ZNF219

Column: 41467_2019_9762_MOESM15_ESM.xlsx-Fig1b-Unnamed_131
Caption: Patient clinical data (deidentified) were provided in the Supplementary Data **1**  Source Data
Genes (16): ACP6, CTXN3, ESAM, FBXO40, GIN1, GMPR2, GRK4, HIPK1, MYOZ2, NEURL1, OR52K1, PLA2G4F, PRR7, RAMP1, SLC13A4, TNFRSF18

Column: 41467_2019_9762_MOESM15_ESM.xlsx-Fig1b-Unnamed_132
Caption: Patient clinical data (deidentified) were provided in the Supplementary Data **1**  Source Data
Genes (16): AGGF1, ASIC5, BUB3, COPG2, GRIA2, IL20RB, LRRC57, OR52I1, PAIP2, PER3, SLC22A17, SNX7, SPEG, TMEM242, TRIM7, VPS26B

Column: 41467_2019_9762_MOESM15_ESM.xlsx-Fig1b-Unnamed_133
Caption: Patient clinical data (deidentified) were provided in the Supplementary Data **1**  Source Data
Genes (16): AKNAD1, CDKL3, GAR1, GLB1L3, GPHRB, GRID2, LANCL1, LGI1, MAP3K6, MBIP, MXD3, NUTM1, OR51D1, SEMA5B, TPK1, WDR41

Column: 41467_2019_9762_MOESM15_ESM.xlsx-Fig1b-Unnamed_134
Caption: Patient clinical data (deidentified) were provided in the Supplementary Data **1**  Source Data
Genes (16): CCNI2, CXCL1, DHRS3, MAGI3, NMUR1, NOLC1, OR4N4, PCDH12, PCDH18, RIOK2, RTRAF, SND1, THOC3, TIRAP, TRIM33, WDR5B

Column: 41467_2019_9762_MOESM15_ESM.xlsx-Fig1b-Unnamed_135
Caption: Patient clinical data (deidentified) were provided in the Supplementary Data **1**  Source Data
Genes (15): C1QTNF5, CXCL2, DEPDC1B, DPH5, FAM13B, GNG2, GSTO1, OR52A5, PARP14, STK25, TAFA3, TRIM52, TSLIG3B, USP53, VAMP3

Column: 41467_2019_9762_MOESM15_ESM.xlsx-Fig1b-Unnamed_136
Caption: Patient clinical data (deidentified) were provided in the Supplementary Data **1**  Source Data
Genes (16): BAG3, BDP1, COPS8, CXCL3, DENND2A, EEIG2, FAM53C, GPR88, GRAMD1C, HAVCR2, KLHL28, OR51T1, OTUD4, PANX3, PLA2G4D, SNRNP40

Column: 41467_2019_9762_MOESM15_ESM.xlsx-Fig1b-Unnamed_137
Caption: Patient clinical data (deidentified) were provided in the Supplementary Data **1**  Source Data
Genes (16): APOA5, CAPN10, ERBIN, GOLGA6L1, GRSF1, HAUS4, MINPP1, OR51A4, PHYKPL, REEP2, ROPN1, SYPL2, TET2, THEMIS2, TRMT13, ZNF777

Column: 41467_2019_9762_MOESM15_ESM.xlsx-Fig1b-Unnamed_138
Caption: Patient clinical data (deidentified) were provided in the Supplementary Data **1**  Source Data
Genes (15): CYB561D1, DCHS2, GUCY1A1, H6PD, KIF20B, NLN, OR51A2, PPP2R3C, PRR16, RSBN1, SIDT1, SP140, TMEM176B, TMEM45B, UNC5A

Column: 41467_2019_9762_MOESM15_ESM.xlsx-Fig1b-Unnamed_139
Caption: Patient clinical data (deidentified) were provided in the Supplementary Data **1**  Source Data
Genes (15): ARHGEF38, ARRDC3, COMMD10, GDAP2, GUCY1B1, HIPK2, IKZF2, ISG15, KRTAP5-5, NXPE2, PPM1J, PRPF39, SH3PXD2A, TRIM41, TRMT10C

Column: 41467_2019_9762_MOESM15_ESM.xlsx-Fig1b-Unnamed_140
Caption: Patient clinical data (deidentified) were provided in the Supplementary Data **1**  Source Data
Genes (16): BOD1, C14orf119, FAM53B, FASTKD2, GYPA, JAML, KRTAP5-2, LARS1, MCUB, MYBPHL, PLCH2, SLC41A3, TENT5C, TMED7-TICAM2, WDR91, ZSWIM6
